Gene lists read by software from the paper's tables and supplementary files (Rummagene). Names were converted to human gene symbols, whatever the organism studied; row order is not kept.

Genes (13): EGF, CASP9, FURIN, BCL2, TNF, MAPK1, IL2, IL1B, ALB, IL6, CASP3, PARP1, CXCL8
Column: fgene-13-1079739.nxml--Gene_symbol
Caption: In the GeneCards database, the 13 identified T-2 toxin-related genes (**Table 2**)  T-2 toxin-related genes from GeneCards based on the score more than 5TNFIL1BALBIL2FURINIL6CXCL8PARP1BCL2EGFMAPK1CASP3CASP9

Paper: PMC9760703
